Paper: PMC7863452
Gene lists read by software from the paper's tables and supplementary files (Rummagene). Names were converted to human gene symbols, whatever the organism studied; row order is not kept.

Column: 12920_2021_883_MOESM4_ESM.xls-SRG_10_GE1-HCC_vs_17NT-GENENAME
Caption: Additional file 4. List of differentially expressed probe sets in GE1-hepatocellular carcinoma (HCC) versus non-tumourous (NT) tissues. Unpaired Welch’s t-test was performed using gene expression microarray data from GE1-HCC (n=10) and NT (n=17) samples. The probe sets demonstrating expression changes in the GE1-HCC group versus the NT group with a mean absolute fold change (FC) ≥ 2 and P ≤ 0.01 were selected and used for further bioinformatic analyses
Genes (113): A2M ACSM1 ADGRL2 AGXT2 ASAP3 ATF5 AXL B3GNT8 BIRC3 BIRC5 BMP10 C1QC C1orf35 C5AR1 CACNA1H CAV2 CCDC71L CCL3L3 CCL4 CD4 CD5L CD84 CEBPZ CFAP251 CHMP2B CLEC1B CLEC4G COL25A1 COLEC10 CR1L CUL7 CXCL12 CXCL14 CXCL2 CYP2C9 DBP DIXDC1 DNM3 E2F1 ECM1 EDNRB EFNB3 ERRFI1 ESR1 ETS2 FBXL18 FCGR2C FCHO2 FOSL1 GDF2 GNG12 H2AC16 HHIP IGFBP1 IL33 IL4R IL6ST ITLN1 KLF6 LILRB5 LRRC47 MAFF MARCO MCL1 MDK MOB1A MROH1 MT1E MT1X MT2A MXRA5 MYC NAMPT NCOA7 NEDD9 NNMT NT5E NUP35 OLFM1 ORAI3 OSTF1 PDLIM3 PDLIM5 PHACTR2 PLEKHH3 PPP2R2A PTGIS PTGS2 RECQL4 RGS2 RIPOR3 RND3 RNF149 S100A9 SEMA4G SERPINA3 SIGLEC11 SMO SOCS2 SOCS3 SPSB1 TBXA2R TCEA1 TCIM TCTN1 TIMD4 TNFRSF1B TNKS2 UPP1 VIPR1 VSIG4 ZFP36 ZFTRAF1

Column: 12920_2021_Article_883.nxml--Gene
Caption: potentially valuable targets for anti-cancer therapy, as already discussed earlier and listed in Table **9**  Candidate molecules for targeted anti-tumour therapy in GE1-HCC and GE2-HCCE2F1MDKBIRC5GPC3KIFC1PARP1PKMYT1PEG10–IL10TNFPGRPOU2F1NFYTFCP2
Genes (11): BIRC5 C1orf35 E2F1 ILF3 KIFC1 KPNA2 PAFAH1B3 PARP1 RECQL4 TK1 UBE2C

Column: 12920_2021_Article_883.nxml--Master_molecule_name
Genes (10): CCNB2 CD4 E2F1 GRK5 IL10 MMP15 PKMYT1 SOCS3 TGM2 TNF

Column: 12920_2021_Article_883.nxml--Gene_symbol
Genes (12): E2F1 HSF2 JUN LHX3 NKX6-1 PGR POU2F1 POU2F2 SRF TFCP2 VSX2 ZFHX3

Column: 12920_2021_Article_883.nxml--Target_molecule_in_GE1-HCC
Genes (9): AR BIRC5 E2F1 GPC3 IL10 MDK PGR SOCS3 TFCP2

Column: 12920_2021_Article_883.nxml--Target_molecule_in_GE2-HCC
Genes (13): BIRC5 E2F1 GPC3 IL10 KIFC1 MDK PARP1 PEG10 PGR PKMYT1 POU2F1 TFCP2 TNF

Column: 12920_2021_883_MOESM6_ESM.xls-SRG_13_GE2-HCC_vs_10_GE1-HCC-GENENAME
Caption: Additional file 6. List of differentially expressed probe sets in 13 GE2-hepatocellular carcinoma (HCC) versus 10 GE1-HCC samples. Unpaired Welch’s t-test was performed using gene expression microarray data from GE2-HCC (n=13) and GE1-HCC (n=10) samples. The probe sets that expression change in the GE2-HCC group versus the GE1-HCC group showed mean absolute fold change (FC) ≥ 2 and false discovery rate (FDR) ≤ 0.05 were selected
Genes (150): ADAMTS2 ANKRD27 ANP32B ASPM BARD1 BFSP1 BIRC5 BUB1B CA2 CCL21 CCNA2 CCNB2 CCNE1 CCT2 CDC25A CDCA7L CDKN2A CENPI CENPM CHEK2 CIB2 CLGN CNOT11 CPXM2 CSE1L DPT E2F1 EMILIN1 ERN2 ESPL1 FAM90A1 FANCE FBLN5 GAS6 GBA3 GTF2IRD1 GUCY1B1 H1-3 H1-4 H1-5 H2AC11 H2AC12 H2AC13 H2AC14 H2AC15 H2AC16 H2AC17 H2AC19 H2AC4 H2AC7 H2AC8 H2BC11 H2BC12 H2BC13 H2BC14 H2BC15 H2BC17 H2BC18 H2BC21 H2BC3 H2BC5 H2BC9 H3C10 H3C12 H3C13 H3C15 H3C2 H3C3 H3C4 H3C6 H3C7 H3C8 H4C1 H4C11 H4C12 H4C13 H4C15 H4C2 H4C3 H4C4 H4C5 H4C6 H4C8 HAUS2 HELLS HGF HJURP HOMER2 ILF2 INMT JPT1 KIF20A KIF23 KIFC1 LRRN2 MAMSTR MAOB MCM2 MCM5 MCM6 MCM7 MCM8 MKI67 MMD MTHFR MYBL2 NCAPD2 NFASC NONO NOP56 NPC1 NRN1 OGDHL OSBPL1A PA2G4 PAQR4 PCLAF PCNA PDE4DIP PEG10 PRR11 PTTG1 RAN RBMS3 RCAN2 REPS2 RTN3 RUMY4 SGCE SLC16A3 SLC25A47 SNX30 SORBS2 SQLE STEAP4 STMN1 SVEP1 TCEA1 TNFRSF11B TNXB TOP2A TPX2 TTK TUBG1 UBAP2 UBE2C UGT2B11 VWA8 WDR62 YWHAH

Column: 12920_2021_883_MOESM2_ESM.xls-SRG_23_HCC_vs_17_NT-GENENAME
Caption: 321 unique genes: 131 were upregulated and 190 were downregulated in tumours (Additional file **2)**  Additional file 2. Differentially expressed probe sets in hepatocellular carcinoma (HCC) versus non-tumourous (NT) tissues. Unpaired Welch’s t-test was performed using gene expression microarray data from 23 HCC and 17 NT samples. The probe sets differentially expressed in the HCC group (n = 23) versus the NT group (n = 17) showing a mean absolute fold change (FC) ≥ 2, with a false discovery rate (FDR) ≤ 0.05, were selected and used for hierarchical cluster analysis and principal component analysis
Genes (285): A2M ABCA6 ABCA8 ABLIM3 ACMSD ACSM5 ADAMTS1 ADAMTSL2 ADH1C ADH4 ADRA1B AGXT2 ALDH2 ALPL ANK3 ARG1 ARHGAP11B ARHGEF10 ASPN ASS1 AURKA AURKB BCO2 BIRC5 BMP10 BOLA2B BUB1B C1S C1orf35 C3 C6 C7 C8A C9 CCBE1 CCDC3 CCDC71L CCL2 CCL21 CCNA2 CCNB2 CD14 CD302 CD81 CDH19 CDKN2A CENPM CFAP251 CFI CH25H CHEK2 CLEC1B CLEC4G COL25A1 COL6A1 COLEC10 COMMD4 CP CPT2 CRHBP CRISPLD2 CTNNBL1 CUL7 CXCL12 CXCL14 CXCL2 CYP2C8 CYP2C9 CYP4F2 DCN DDX11 DDX39A DIRAS3 DNMT3A DPT DTL E2F1 E2F2 ECM1 ENG ENTREP3 ERN2 ESR1 FAM222B FANCG FBLN5 FBXL18 FCHO2 FCN2 FCN3 FGA FGB FGFR4 FGL1 FHL2 FMOD FOLH1 FOS FOSL1 GBA3 GDF2 GGT5 GLS2 GLYAT GNAZ GOT1 GPC3 GUCY1B1 H1-2 H1-3 H1-4 H1-5 H2AC11 H2AC12 H2AC13 H2AC14 H2AC15 H2AC16 H2AC17 H2AC19 H2AC21 H2AC4 H2AC6 H2AC7 H2BC11 H2BC12 H2BC13 H2BC14 H2BC15 H2BC17 H2BC18 H2BC21 H2BC3 H2BC5 H2BC9 H3C10 H3C12 H3C13 H3C15 H3C2 H3C3 H3C4 H3C6 H3C8 H4C1 H4C11 H4C12 H4C13 H4C15 H4C2 H4C4 H4C6 H4C8 H4C9 HAMP HAND2 HAO1 HELLS HGF HHIP HJURP HMGCL HPR HSD11B1 HSD17B2 HSPB6 IGFBP1 IGFBP2 IGFBP3 IL33 IL6ST INMT ITGA9 KBTBD11 KIF23 KIFC1 LAMC3 LEPR LONRF2 LUM MAD2L1 MAF1 MAMSTR MARCO MASP1 MAT1A MAZ MCM2 MCM3 MCM7 MDK MFAP4 MFSD2A MGST1 MKI67 MMP19 MMP9 MRGPRF MROH1 MSTO1 MT1A MT1B MT1E MT1H MT1M MT1X MT2A MUC6 MXD3 MXRA5 MYL6B MYLK NAMPT NAXE NCOA7 NGFR NKD2 NNMT NPR3 NRG1 NTN4 OLFM1 P3H2 PAFAH1B3 PCK1 PDE7B PEG10 PLGLB1 PLIN2 PLK1 PODN POLA2 POLG PROS1 PTGIR RASGEF1B RASL11A RBM8A RBMS3 RECQL4 RGS2 RHOB RND3 RPAP1 SCAMP3 SCP2 SELENOP SEMA4G SERPINA11 SERPING1 SHBG SIGLEC11 SLC1A7 SLC4A4 SMC2 SMO SNORC SOCS2 SRPX SSC5D ST6GAL2 STAB2 STEAP4 STIL SUSD2 TAT TBXA2R TCIM TIMD4 TK1 TMEM106C TMEM221 TMEM45A TONSL TPX2 TRO TTC36 TUBE1 TUBG1 UBE2C VIPR1 XPO5 ZFP36 ZIC5 ZNF775

Column: 12920_2021_883_MOESM5_ESM.xls-SRG_13_GE2-HCC_vs_17NT-GENENAME
Caption: Additional file 5. List of differentially expressed probe sets in 13 GE2-hepatocellular carcinoma (HCC) versus 17 non-tumourous (NT) tissues. Unpaired Welch’s t-test was performed using gene expression microarray data from GE2-HCC (n=13) and NT (n=17) samples. The probe sets demonstrating expression change in the GE2-HCC group versus the NT group with a mean absolute fold change (FC) ≥ 2 and false discovery rate (FDR) ≤ 0.05 were selected and used for further bioinformatics analyses
Genes (734): ABCA8 ABCC10 ACAA1 ACAA2 ACACA ACAT1 ACMSD ACSM5 ADAM33 ADAMTS1 ADAMTS2 ADAMTSL2 ADAMTSL3 ADAMTSL4 ADGRG7 ADH1A ADH1B ADH1C ADH4 ADHFE1 ADI1 ADM2 ADNP ADRA1A ADRA1B AEBP1 AFM AGO2 AGXT2 AHNAK AHSA1 AIG1 AKR7A2 AKR7L ALDH18A1 ALDH2 ALDH3A2 ALDH5A1 ALDH6A1 ALDOB AMDHD1 ANAPC1 ANAPC11 ANGPTL1 ANK3 ANO1 ANTXR2 ANXA10 AOX1 APCS AQP1 AQP3 AR ARG1 ARHGAP11B ARHGEF10 ARHGEF39 ARL17B ARSF ASF1B ASNS ASPM ASPN ASS1 ATAD2 ATL1 ATOH8 ATP5MC1 AURKA AURKB B3GALNT2 BCL7A BCO2 BGN BIRC5 BKGD BMP10 BMP5 BMPER BOLA2B BOLA3 BOP1 BUB1B BZW2 C11orf96 C14orf180 C1R C1S C1orf35 C3 C6 C7 C8A C9 CACNA2D1 CACYBP CAD CALCRL CASP2 CCBE1 CCDC134 CCDC167 CCDC3 CCDC71L CCDC80 CCL14 CCL19 CCL2 CCL21 CCN5 CCNA2 CCNB2 CCNE1 CCR10 CCT3 CD14 CD302 CD81 CDC20 CDC25A CDCA7L CDH19 CDK1 CDK2 CDK4 CDKN2A CELA2B CENPF CENPI CENPM CFAP251 CFB CFHR2 CFHR3 CFHR4 CFI CFTR CGREF1 CH25H CHAF1A CHEK2 CHST13 CHST4 CHST7 CIB2 CLDN10 CLEC14A CLEC1B CLEC3B CLEC4G CLGN CLIP4 CLYBL CMSS1 CNDP1 CNIH4 CNOT11 COL14A1 COL6A1 COL6A2 COLEC10 COMMD4 COX7A1 CP CPED1 CPT2 CREG1 CRHBP CRISPLD2 CRTC2 CSE1L CSNK2B CTNNBL1 CTSA CUTA CUX2 CXCL12 CXCL14 CXCL2 CYBRD1 CYGB CYP1A2 CYP2B6 CYP2C19 CYP2C8 CYP2C9 CYP2J2 CYP4A11 CYP4A22 CYP4F11 CYP4F2 DCHS1 DCN DDX11 DDX39A DGAT1 DHODH DIP2C DIRAS3 DLC1 DMGDH DNAJB11 DNASE1L3 DNMT3A DNPH1 DPT DSEL DSPP DTL E2F1 E2F2 ECE2 ECHS1 ECM1 EDN1 EEF1E1 EFEMP1 EGR2 EHHADH EMILIN1 ENG ENTREP3 ENY2 EPS8L1 ERN2 ESCO2 ESPL1 ESR1 EVA1C EXOSC4 F3 FAHD2A FAM222B FAM234A FAM90A1 FANCG FAT4 FBLN5 FBP1 FCN2 FCN3 FDPS FGA FGB FGD5 FGFR4 FGL1 FHL1 FHL2 FILIP1L FMOD FOLH1 FOS FOSB FOXA1 FOXRED2 FZD5 GABRP GALNT15 GALNT16 GAS1 GAS6 GBA3 GDF2 GEM GGT5 GHR GINS1 GINS2 GLMP GLS2 GLYAT GNAZ GOT1 GPAA1 GPATCH4 GPC3 GPIHBP1 GPR176 GRK5 GSN GTPBP2 GUCY1B1 H1-2 H1-3 H1-4 H1-5 H2AC11 H2AC12 H2AC13 H2AC14 H2AC15 H2AC16 H2AC17 H2AC19 H2AC20 H2AC21 H2AC4 H2AC6 H2AC7 H2AC8 H2BC11 H2BC12 H2BC13 H2BC14 H2BC15 H2BC17 H2BC18 H2BC21 H2BC3 H2BC5 H2BC9 H3C10 H3C11 H3C12 H3C13 H3C15 H3C2 H3C3 H3C4 H3C6 H3C7 H3C8 H4C1 H4C11 H4C12 H4C13 H4C15 H4C2 H4C3 H4C4 H4C5 H4C6 H4C8 H4C9 HAMP HAND2 HELLS HGF HHIP HJURP HMBS HMGCL HNMT HOMER2 HPD HPR HSD11B1 HSD17B2 HSP90AB1 HSPB1 HSPB2 HSPB6 HTRA1 HTRA2 IFT88 IGFBP3 IGFBP6 IGFBP7 IL13RA1 IL18R1 IL33 IL33R IL6 ILF2 ILF3 INMT IPPK IQGAP3 ITGA9 ITGB3BP ITPRIP IVD JDP2 JPT1 JUNB KBTBD11 KDSR KIF20A KIF22 KIF23 KIFC1 KPNA2 LAMC3 LBR LDB2 LEPR LHFPL6 LNX2 LONRF2 LOXL1 LRG1 LSM2 LSM4 LUM MAD2L1 MAD2L1BP MAF1 MAMSTR MAN1C1 MAOB MARCO MAT1A MAZ MBL2 MCM2 MCM3 MCM5 MCM6 MCM7 MCM8 MDK MED24 MED30 METTL1 MEX3A MFAP4 MFSD2A MGST1 MIF MIS18A MKI67 MKKS MMD MMP19 MMP7 MMP9 MOXD1 MPDZ MPZL1 MRGBP MRGPRF MRO MSH2 MSH5 MSI1 MSTO1 MT1A MT1B MT1E MT1H MT1M MT1X MT2A MTHFR MUC6 MXD3 MXRA5 MYBL2 MYL6B MYLK MYO19 MYO1B MYOM2 N4BP2L1 NAMPT NAPSA NAXE NCAPD2 NCAPH2 NCOA7 NDUFB9 NECTIN1 NEXN NFASC NFIC NGFR NKD2 NME1 NNMT NOC4L NOP56 NPC1 NPM3 NPR3 NR4A1 NREP NRG1 NRM NRSN2 NSUN6 NT5DC2 NTRK2 NUDT7 NUP62 NUSAP1 OGDHL OLFM1 OPN3 OSBPL1A OSBPL3 OSBPL5 P3H2 PAFAH1B3 PALLD PAQR4 PAQR9 PARP1 PCDH7 PCLAF PCNA PDE1A PDE2A PDE7B PDGFRA PEDS1 PEG10 PEX11G PFDN6 PHB1 PHLDA1 PHYHD1 PIGS PIK3R2 PITPNM3 PKMYT1 PLAC8 PLGLB1 PLIN2 PLK1 PLXNC1 PMCH PMP22 PODN POLA2 POLG PPP1R12B PPP1R14A PROS1 PRR11 PRRC2A PTGIR PTGS2 PTN PTPRD PTPRS PTTG1 PYCR1 PYCR3 PYGO2 PZP R3HDM1 RAF1 RAI2 RASGEF1B RASL11A RASL11B RBM34 RBM8A RBMS3 RCAN2 RCC1 RDH5 RECQL4 REPS2 RFC4 RFXANK RGN RGS2 RGS7BP RIDA RIPOR3 RNASEH2A RND3 RNF125 RNF26 RNF43 RNFT2 ROBO1 ROMO1 RPAP1 RPL22L1 RPL8 RPLP0 RPS15 RPS21 RPS6KA2 RPTOR RRP9 RSPO3 RTL5 RUMY4 SAA4 SAC3D1 SAMD10 SARDH SCAF1 SCAMP3 SCN7A SCNM1 SCNN1A SCP2 SDS SELENOP SELP SEMA4G SERF1B SERPINA11 SERPING1 SGCA SHBG SIAE SLC16A2 SLC1A7 SLC22A1 SLC22A3 SLC25A47 SLC26A6 SLC27A2 SLC27A5 SLC2A9 SLC35D1 SLC38A2 SLC39A1 SLC39A14 SLC3A1 SLC46A3 SLC4A4 SLC50A1 SLC6A9 SLCO1B1 SLCO3A1 SLIT3 SMAD6 SMARCC1 SMC2 SMC4 SMIM14 SMOC2 SNORC SNRPD1 SNRPE SOCS2 SOD3 SORD SPATS2 SQLE SRD5A1 SRPX SSC5D SSRP1 ST3GAL6 ST6GAL2 STAB2 STEAP3 STEAP4 STIL STMN1 STRBP SUSD2 SUV39H1 SVEP1 SYNPO2 SYTL4 TACC3 TAGLN TAOK2 TAT TBXA2R TCF3 TCIM TDO2 TEK TET1 THBS1 TIMCC TIMP3 TIPRL TK1 TKT TMED6 TMEM204 TMEM221 TMEM45A TMEM82 TMEM98 TMPRSS2 TNFRSF11B TNFSF11 TNFSF13 TNS1 TNXB TOMM20 TOMM40 TOMM6 TONSL TOP2A TP53I3 TPM3 TPSAB1 TPX2 TRAF2 TRIM24 TRIM27 TRIM28 TRIM31 TRIP13 TRO TTC19 TTC36 TTK TUBB TUBE1 TUBG1 TUBG2 UBAP2 UBAP2L UBE2C UGT2B10 UGT2B11 UGT2B15 UGT2B7 UQCC2 VARS1 VIL1 VIPR1 VOPP1 VWA8 WASHC5 WDR62 WLS WNK3 XDH XPO5 XPOT ZFP36 ZG16 ZIC5 ZKSCAN3 ZNF154 ZNF462 ZNF581 ZNF775 ZSWIM6
